Paper: PMC7730760
Source: Rummagene, which extracts columns of genes from supplementary tables. Genes are given as human symbols even where the study used another organism, and not in the table's order.

Column: 12906_2020_Article_3164.nxml--Gene
Caption: total RNA of L02 cells. Quantity and quality of RNA was evaluated by Nanodrop ND-**1**  Primer design for rtPCRGRP78PERKATF6XBP-1CASPASE-12CHOPPKC-δβ-ACTIN
Genes (5): ATF6, DDIT3, EIF2AK3, HSPA5, XBP1
